Source: Rummagene, which extracts columns of genes from supplementary tables. Genes are given as human symbols even where the study used another organism, and not in the table's order.

Genes (52): LAMP2, RYR2, TPM1, SLC22A5, PKP2, PLN, JUP, CACNA1C, SCN5A, FXN, DSG2, DSC2, TECRL, CALM3, KCNQ1, RIT1, ABCC9, CALM1, MYH7, KCNJ2, DSP, KCNE1, LMNA, SLC25A4, TNNC1, TNNI3, ALPK3, CRYAB, GAA, TTR, TMEM43, CASQ2, ACTC1, SLC4A3, TRDN, TNNT2, CALM2, GLA, MYL3, RAF1, KCNH2, BAG3, RBM20, MYBPC3, PTPN11, FLNC, FHL1, TTN, DES, MYO6, PRKAG2, MYL2
Column: media-2.xlsx-CardiacG2P_curated-Gene
Caption: curator following a standard operating procedure for determining inheritance and disease-associated variant consequences (see **Additional File 2**)  Structured representation of data from curation of syndromic forms of (hypertrophic) cardiomyopathy gene-disease pairs.A table showing the curation of syndromic forms of (hypertrophic) cardiomyopathy that can have isolated left ventricular hypertrophy as the presenting feature: structured representation of inheritance, allelic requirement, disease-associated variant consequence, and variant classes reported with evidence of pathogenicity for each gene-disease pair

Genes (81): SCN3B, CACNA1C, KCNE1, CACNB2, MYOZ2, CACNA2D1, TCAP, LMNA, NEBL, ILK, MYOM1, RYR2, PLN, NEXN, DTNA, TGFB3, TBX20, GATAD1, AKAP9, RANGRF, CTF1, LDB3, JPH2, VCL, DSG2, MYLK2, TNNC1, HCN4, ABCC9, SCN4B, CTNNA3, KCND3, PSEN2, KCNJ8, ACTC1, TTN, TRPM4, ACTN2, TNNI3, TNNT2, MYBPC3, EYA4, KCNE5, CDH2, ANK2, KCNJ2, DES, TPM1, MYL3, CALR3, KCNJ5, KLF10, TMPO, SNTA1, SCN10A, PDLIM3, PKP2, OBSCN, SCN2B, GPD1L, CAV3, MYL2, SGCD, NKX2-5, MYH6, PRDM16, KCNH2, CSRP3, KCNE3, SCN1B, KCNE2, SLMAP, TNNI3K, MYH7, PLEKHM2, SCN5A, TNNC2, TJP1, LAMA4, MYPN, ANKRD1
Column: media-2.xlsx-Other_Limited-Gene

Genes (5): KCNQ1, KCNJ2, KCNE1, SLC22A5, CACNA1C
Column: nihpp-2023.04.03.23287612v1.nxml--Channelopathy
Caption: included in gene panels for diagnostic assessment of patients presenting with this phenotype. See **Table 1**  Structured representation of data from curation of core cardiomyopathy gene-disease pairs (HCM, DCM, ARVC)GeneHypertrophic CardiomyopathyACTC1MYBPC3MYH7MYL2MYL3TNNI3TNNT2TPM1Dilated CardiomyopathyBAG3DESDSPFLNCLMNARBM20SCN5ATNNC1TTNPLN (IC)bArrhythmogenic Right Ventricular CardiomyopathyDSC2DSG2PKP2TMEM43Rare familial disorder with ARVCJUP (ND)

Genes (12): CACNA1C, RAF1, PRKAG2, PTPN11, LAMP2, RIT1, GLA, FLNC, DES, ALPK3, TTR, FHL1
Column: media-3.xlsx-Additional_File1_Syndromic_HCM-Unnamed_1
Caption: notes and other important information raised during the expert panel reviews and discussion (see **Additional File 3**)  CardiacG2P datasetThe same information that is presented in Additional File 3 is included here in xls format. Sheet 1 (CardiacG2P_curated) includes a structured representation of inheritance and mechanism data for all curated gene-disease pairs. Inaddition this also includes information for 7 genes related to a syndrome where LVH is seen only with overt syndromic features. Sheet 2 (Narrative_summaries) has narrative summaries for each gene-disease pair as plain free text. Sheet 3 (Other_limited) is a list of gene-disease pairs where there is no established relationship (gene disease validity assertion from ClinGen); these are included for completeness

Paper: PMC10104233
